Source: Rummagene, which extracts columns of genes from supplementary tables. Genes are given as human symbols even where the study used another organism, and not in the table's order.

Genes (10): ATP5PF, F10, F11, F12, F2, F3, F5, F7, F8, F9
Column: fnins-15-667907.nxml--Unnamed_0
Caption: **Table 1**  List of features, descriptions, and formulaF1F2F3F4F5F6F7F8F9F10F11F12F13F14

Paper: PMC8260935
